Paper: PMC7692499 (part 13 of 14)
Gene lists read by software from the paper's tables and supplementary files (Rummagene). Names were converted to human gene symbols, whatever the organism studied; row order is not kept.

Column: 41598_2020_77777_MOESM1_ESM.xlsx-Supplementary_Table_3-Unnamed_860
Caption: The 20**1**  Supplementary tables
Genes (38): MRTO4, TLX1, BCL10, DTL, ELOA, F2RL1, CYBB, TUBGCP2, AAAS, NEGR1, L1CAM, NDUFB8, TSPO, TP53, BCL2L2, PLAT, GABBR1, CDCA2, SF3A3, MAPK9, MTF2, TMEM97, RICTOR, ABCB9, HS3ST1, CDKAL1, FSTL1, MDH1, HDAC1, IGFBP2, GCNT2, B4GALT2, RBL1, RER1, NLGN2, CHEK1, NUMA1, VASP

Column: 41598_2020_77777_MOESM1_ESM.xlsx-Supplementary_Table_3-Unnamed_861
Caption: The 20**1**  Supplementary tables
Genes (38): EZH1, PSENEN, TGFB1, DOCK9, CDCA2, STAM, L1CAM, HK2, WDR37, TMEM97, MAPK8IP2, KCNIP2, XRCC2, SGMS1, IDI1, GABBR1, PLAT, GOT1, ELOA, DOP1A, NDUFB8, TLE3, NLGN2, NUMA1, PES1, SLC25A28, RAD54L, TOP2A, EVI5, HDAC1, F2RL1, TP53, ABI1, NOTCH2, LCAT, ABCB9, PPP1R8, CCR1

Column: 41598_2020_77777_MOESM1_ESM.xlsx-Supplementary_Table_3-Unnamed_862
Caption: The 20**1**  Supplementary tables
Genes (48): NDUFB8, RIT1, HKDC1, ITPK1, IDI1, HK2, PSMB2, ELOA, SRXN1, CDCA2, MRTO4, SNAP91, MAPK8IP2, SCP2, CCNB2, SERTAD3, PPP1R8, HDAC1, TGFB1, L1CAM, RICTOR, CYBB, ID4, MTF2, CCNE1, NEGR1, BUB3, CYCS, ATP6V1H, HR, DOCK9, E2F7, SLC25A28, AURKA, DTL, DST, ETHE1, DBT, SPRY4, FSTL1, BCL2L2, RAD54L, POLQ, TMEM97, BMP2, GOT1, HS3ST1, PES1

Column: 41598_2020_77777_MOESM1_ESM.xlsx-Supplementary_Table_3-Unnamed_863
Caption: The 20**1**  Supplementary tables
Genes (48): ATP6V1E1, PES1, HKDC1, WDR37, AKT2, EVI5, NUMA1, ABCD3, CCR1, ATRX, ITPK1, DOCK9, RER1, CYBB, TMEM97, NLGN2, GOT1, F2RL1, RIPK2, FGF13, TUBGCP2, SPRY4, CDC25C, BUB3, SDC1, SF3A3, AAAS, SERTAD3, PPP1R8, NOTCH2, RAD54L, STAM, DLG4, TP53, POLR1D, ABI1, GABBR1, MDK, IGFBP2, BCL10, NEGR1, TLX1, NCOA7, DST, ATP6V1H, KCNIP2, SHC3, CYCS

Column: 41598_2020_77777_MOESM1_ESM.xlsx-Supplementary_Table_3-Unnamed_864
Caption: The 20**1**  Supplementary tables
Genes (33): SRXN1, DLG4, GNAI3, RIPK2, ETHE1, SERTAD3, TGFB1, HR, NCOA7, ABI1, ABCD3, ATP6V1E1, FGF13, CDCA2, MTF2, B4GALT2, KCNIP2, ABCB9, CDC6, SGMS1, SLC25A28, KIF18A, VASP, CHEK1, PCLAF, ATRX, MRTO4, TYMS, LCAT, ITPK1, CYBB, DBT, RBL1

Column: 41598_2020_77777_MOESM1_ESM.xlsx-Supplementary_Table_3-Unnamed_865
Caption: The 20**1**  Supplementary tables
Genes (28): PCLAF, MTF2, KCNIP2, VASP, ABCD3, SMC4, NCSTN, EVI5, MOV10, HDAC1, RAD54L, WDR37, GNAI3, ARHGDIG, DOCK9, NCOA7, ATP6V0A1, CYCS, SLC25A28, BUB3, DLG4, TMEM97, RABEP1, NUMA1, TYMS, ELOA, PLAT, BMP2

Column: 41598_2020_77777_MOESM1_ESM.xlsx-Supplementary_Table_3-Unnamed_866
Caption: The 20**1**  Supplementary tables
Genes (73): XRCC2, RBL1, ATP6V0A1, UROS, ELOA, GABBR1, COL3A1, DST, EPB41, TP53, TLX1, KIF3C, RBP1, TYRO3, SNAP91, SF3A3, MAPK8IP2, ATP6V1H, PES1, DOP1A, SCP2, PCNA, HS3ST1, HK2, PPP1R8, EZH1, LCAT, TAF12, PTPN6, IDI1, AURKB, VASP, HDAC1, SHC3, CDCA2, RAD54L, MRTO4, AKR1A1, CDKAL1, SGMS1, KCNIP2, POSTN, FOXM1, MDK, PSENEN, MDH1, BCL2L2, GOT1, BUB3, NOTCH2, NUMA1, SERBP1, AAAS, EVI5, TLE3, KIF1B, F2RL1, WASF2, KIF5C, CYCS, CCNE1, FGF13, CDC25C, ATRX, PLAT, CLP1, ABI1, AURKA, ITPK1, FSTL1, GCNT2, POLR1D, MAPK9

Column: 41598_2020_77777_MOESM1_ESM.xlsx-Supplementary_Table_3-Unnamed_867
Caption: The 20**1**  Supplementary tables
Genes (33): POLQ, AURKA, F2RL1, VASP, POLR1D, SGMS1, CDCA2, SRXN1, CCR1, AAAS, BMP2, TP53, TUBGCP2, MOV10, BCL2L2, CHI3L1, RER1, ARHGDIG, GOT1, SF3A3, PLAT, KCNIP2, ELOA, DTL, NEGR1, ABI1, NLGN2, RICTOR, ABCD3, ATP6V1E1, L1CAM, CAPZB, DST

Column: 41598_2020_77777_MOESM1_ESM.xlsx-Supplementary_Table_3-Unnamed_868
Caption: The 20**1**  Supplementary tables
Genes (43): SMOC1, TGFB1, SHC3, UBE2I, HKDC1, FGF13, SF3A3, LCAT, GNAI3, CCR1, RABEP1, WDR37, RBL1, ATRX, IGFBP2, NEGR1, RICTOR, MRTO4, HR, TYRO3, PES1, DTL, BCL2L2, DBT, EVI5, TLE3, CDCA2, GABBR1, BCL10, CLP1, RAD54L, GOT1, ITPK1, NUMA1, L1CAM, TP53, BUB3, SPRY4, SLC25A28, DOCK9, CYCS, CYBB, PSMB2

Column: 41598_2020_77777_MOESM1_ESM.xlsx-Supplementary_Table_3-Unnamed_869
Caption: The 20**1**  Supplementary tables
Genes (28): DOCK9, MDK, GNAI3, B4GALT2, CDCA2, TGFB1, NLGN2, CDC6, CYCS, NUMA1, ITPK1, DTNB, TUBGCP2, GCNT2, IGFBP2, UBE2I, KIF5C, AKR1A1, SPRY4, MRTO4, L1CAM, KCNIP2, TMEM97, BUB3, RAD54L, SHC3, HDAC1, FGF13

Column: 41598_2020_77777_MOESM1_ESM.xlsx-Supplementary_Table_3-Unnamed_870
Caption: The 20**1**  Supplementary tables
Genes (33): PSENEN, GABBR1, ABCD3, YWHAB, HR, TLE3, ITPK1, CCR1, PSMB2, AKR1A1, UROS, E2F7, ATRX, DST, BMP2, ATP6V1H, FSTL1, RAD54L, PCLAF, DLG4, ATP6V1E1, HKDC1, PES1, SDC1, ELOA, VASP, ID4, TMEM97, AAAS, ABI1, MOV10, PPP1R8, GOT1

Column: 41598_2020_77777_MOESM1_ESM.xlsx-Supplementary_Table_3-Unnamed_871
Caption: The 20**1**  Supplementary tables
Genes (28): ARHGDIG, RIT1, PLK1, L1CAM, ITPK1, DLG4, EVI5, PTTG1, PES1, ATRX, NOTCH2, ATP6V1H, RABEP1, SF3A3, FSTL1, FGF13, EPB41, SERTAD3, GOT1, TUBGCP2, TP53, E2F7, BMP2, B4GALT2, ATP6V0A1, NUMA1, RICTOR, PEF1

Column: 41598_2020_77777_MOESM1_ESM.xlsx-Supplementary_Table_3-Unnamed_872
Caption: The 20**1**  Supplementary tables
Genes (28): CYCS, PES1, TMEM97, CYBB, XRCC2, MAPK8IP2, PLAT, ID4, RAD54L, GABBR1, POLQ, NDUFB8, HDAC5, UROS, MRTO4, PTPN6, ATP6V1E1, LCAT, VASP, SGMS1, ABCD3, DST, AURKA, H2AX, DTL, FSTL1, FGF13, TYMS

Column: 41598_2020_77777_MOESM1_ESM.xlsx-Supplementary_Table_3-Unnamed_873
Caption: The 20**1**  Supplementary tables
Genes (38): RBL1, NUMA1, CCNB2, DBT, AAAS, L1CAM, HS3ST1, DLG5, TYMS, TGFB1, ATP6V1E1, PEF1, CYBB, MOV10, KCNIP2, SLC25A28, GOT1, MTF2, NCOA7, DOCK9, MAPK8IP2, PCLAF, NEGR1, SRXN1, TSPO, TMEM97, SF3A3, BUB3, MDK, CDKAL1, NFYC, TYRO3, GNAI3, ETHE1, CAPZB, ATP6V0A1, ELOA, NLGN2

Column: 41598_2020_77777_MOESM1_ESM.xlsx-Supplementary_Table_3-Unnamed_874
Caption: The 20**1**  Supplementary tables
Genes (33): VASP, CDCA2, RAD54L, F2RL1, LCAT, PES1, ATP6V1H, DOCK9, TGFB1, GOT1, TP53, NLGN2, ABI1, PLK1, WDR37, ID4, HS3ST1, FGF13, PSMB2, ITPK1, MAPK8IP2, BCL2L2, DLG5, FSTL1, DBT, TUBGCP2, SGMS1, BUB3, MTF2, HDAC1, PTPN6, MRTO4, MDK

Column: 41598_2020_77777_MOESM1_ESM.xlsx-Supplementary_Table_3-Unnamed_875
Caption: The 20**1**  Supplementary tables
Genes (48): RICTOR, SCP2, ETHE1, B4GALT2, NOTCH2, TP53, GABBR1, TLX1, PES1, EVI5, UROS, ATP6V0A1, GOT1, HDAC5, DTNB, GPR132, PLK1, POLR1D, RIPK2, GNAI3, HYCC2, GCNT2, CHEK1, SMC4, NDUFB8, POLQ, RBL1, PCNA, RER1, TYMS, SF3A3, CYCS, HR, CCR1, GUCY1A1, ASPM, HS3ST1, HEY1, PCLAF, CYBB, BMP2, ARHGDIG, H2AX, ITPK1, TUBGCP2, KCNIP2, MOV10, L1CAM

Column: 41598_2020_77777_MOESM1_ESM.xlsx-Supplementary_Table_3-Unnamed_876
Caption: The 20**1**  Supplementary tables
Genes (28): CCNB2, B4GALT2, MADD, GCNT2, IDI1, PLAT, NEK2, RICTOR, ABI1, PABPC4, MAPK9, ELOA, L1CAM, SF3A3, DOCK9, SLC25A28, HDAC5, CDCA2, F2RL1, SGMS1, CYCS, TMEM97, TP53, KIF1B, HYCC2, HDAC1, TYRO3, MAPK8IP2

Column: 41598_2020_77777_MOESM1_ESM.xlsx-Supplementary_Table_3-Unnamed_877
Caption: The 20**1**  Supplementary tables
Genes (33): IDI1, BUB3, NUMA1, CDKAL1, B4GALT2, TYMS, DTNB, GABBR1, CYCS, SERTAD3, WDR37, HDAC1, CLP1, TMEM97, FSTL1, FGF13, DST, GOT1, MRTO4, BCL10, PLAT, HS3ST1, RICTOR, ABCD3, KIF3C, PPP1R8, L1CAM, TGFB1, GUCY1A1, CYBB, PCLAF, HDAC5, TLE3

Column: 41598_2020_77777_MOESM1_ESM.xlsx-Supplementary_Table_3-Unnamed_878
Caption: The 20**1**  Supplementary tables
Genes (33): NDUFB8, SMC4, AAAS, HKDC1, HDAC5, XRCC2, BCL2L2, PEF1, DBT, CCR1, SNAP91, AKR1A1, DLG4, DOP1A, RER1, BUB3, SF3A3, CYBB, PCLAF, NCSTN, HDAC1, SPRY4, NUMA1, MTF2, DOCK9, ID4, IDI1, EPB41, SMOC1, RAD54L, WDR37, MAPK8IP2, NCOA7

Column: 41598_2020_77777_MOESM1_ESM.xlsx-Supplementary_Table_3-Unnamed_879
Caption: The 20**1**  Supplementary tables
Genes (28): VASP, HDAC1, CYBB, HK2, DLG4, CDCA2, UROS, TMEM97, PTPN6, ABI1, SMOC1, GABBR1, SCP2, CCR1, RBL1, NDUFB8, AKR1A1, NCOA7, SRXN1, RABEP1, SLC25A28, CAPZB, FGF13, TYMS, NLGN2, KCNIP2, AAAS, DBT

Column: 41598_2020_77777_MOESM1_ESM.xlsx-Supplementary_Table_3-Unnamed_880
Caption: The 20**1**  Supplementary tables
Genes (38): POLQ, B4GALT2, GOT1, DOCK9, PES1, SLC25A28, L1CAM, DLG4, CLP1, TLX1, NUMA1, SPRY4, NOTCH2, DOP1A, HR, CDKAL1, NLGN2, HS3ST1, STAM, MRTO4, ATP6V1H, MOV10, HKDC1, HDAC1, RER1, GNAI3, PCLAF, SHC3, HDAC5, SGMS1, KIF5C, PPP1R8, GABBR1, AAAS, RICTOR, DTL, CYCS, BCL10

Column: 41598_2020_77777_MOESM1_ESM.xlsx-Supplementary_Table_3-Unnamed_881
Caption: The 20**1**  Supplementary tables
Genes (53): AKT2, NEK2, ATP6V1E1, NCOA7, L1CAM, SHC3, CCNB2, LCAT, AKR1A1, BCL2L2, ATRX, CYCS, PLAT, F2RL1, CYBB, NDUFB8, GNAI3, IGFBP2, RBL1, DNAJC12, TMEM97, PCLAF, TGFB1, FGF13, GCNT2, FSTL1, RRM2, NUMA1, DOCK9, HR, TYRO3, VASP, CCR1, DBT, TSPO, IDI1, KCNIP2, STAM, DST, BCL10, RAD54L, SF3A3, COL3A1, BMP2, EPB41, PSMB2, SNAP91, SGMS1, CENPA, UBE2I, PPP1R8, ABCD3, BUB3

Column: 41598_2020_77777_MOESM1_ESM.xlsx-Supplementary_Table_3-Unnamed_882
Caption: The 20**1**  Supplementary tables
Genes (28): NCOA7, ABCD3, PCLAF, TYRO3, CYCS, CCNB2, RAD54L, NLGN2, PPP1R8, AAAS, CDCA2, TUBGCP2, ITPK1, TMEM97, FGF13, GNAI3, NOTCH2, HDAC1, KCNIP2, SGMS1, PSMB2, IGFBP2, MTF2, BUB3, DBT, DST, RBL1, DLG4

Column: 41598_2020_77777_MOESM1_ESM.xlsx-Supplementary_Table_3-Unnamed_883
Caption: The 20**1**  Supplementary tables
Genes (33): FSTL1, ITPK1, IGFBP2, TP53, CAPZB, ID4, CDCA2, BUB3, ATRX, YWHAB, UROS, NUMA1, AAAS, PES1, UBE2I, DLG4, RABEP1, NEGR1, CCR1, DOCK9, VASP, ELOA, TLE3, SRXN1, SMOC1, CLP1, KCNIP2, GOT1, HKDC1, FGF13, RER1, RAD54L, SF3A3

Column: 41598_2020_77777_MOESM1_ESM.xlsx-Supplementary_Table_3-Unnamed_884
Caption: The 20**1**  Supplementary tables
Genes (48): L1CAM, DLG4, HDAC1, MRTO4, DOCK9, SLC25A28, ATP6V1E1, BUB3, ATP6V0A1, MAPK9, B4GALT2, EZH1, TYMS, PEF1, FGF13, TP53, ABI1, PCLAF, HDAC5, PSMB2, GOT1, SGMS1, PPP1R8, ATRX, COL3A1, IGFBP2, DST, ABCB9, TUBGCP2, RICTOR, SF3A3, HR, PTPN6, CENPA, KCNIP2, RER1, GNAI3, KIF18A, HK2, NDUFB8, CDCA2, CAPZB, DNAJC12, POLQ, RAD54L, CYCS, ARHGDIG, ASPM

Column: 41598_2020_77777_MOESM1_ESM.xlsx-Supplementary_Table_3-Unnamed_885
Caption: The 20**1**  Supplementary tables
Genes (28): DTNB, AAAS, MRTO4, TLE3, TP53, HYCC2, ID4, PLK1, PLAT, DLG5, RICTOR, DLG4, SERTAD3, ITPK1, ABCD3, ATP6V1H, CAPZB, VASP, B4GALT2, POLQ, PES1, STAM, F2RL1, ETHE1, ABI1, CCNB2, GOT1, EVI5

Column: 41598_2020_77777_MOESM1_ESM.xlsx-Supplementary_Table_3-Unnamed_886
Caption: The 20**1**  Supplementary tables
Genes (28): ID4, B4GALT2, DST, KCNIP2, DBT, TMEM97, SDC1, CYBB, ELOA, NLGN2, PPP1R8, BUB3, HK2, FGF13, FSTL1, ATP6V1E1, SF3A3, MRTO4, CAPZB, GABBR1, SLC25A28, PES1, NUMA1, RIPK2, TYMS, SGMS1, GOT1, L1CAM

Column: 41598_2020_77777_MOESM1_ESM.xlsx-Supplementary_Table_3-Unnamed_887
Caption: The 20**1**  Supplementary tables
Genes (48): GABBR1, HR, BMP2, SHC3, ID4, STEAP3, UROS, STAM, RAD54L, CLP1, B4GALT2, IDI1, ELOA, SMOC1, COL3A1, NLGN2, NDUFB8, HKDC1, NCOA7, POLR1D, RER1, CYBB, PCLAF, PES1, FGF13, TUBGCP2, KIF5C, BCL10, L1CAM, EVI5, SGMS1, TMEM97, PSMB2, PPP1R8, VASP, HDAC1, AAAS, TLE3, ABI1, TP53, CCR1, RBL1, DLG4, GCNT2, RBP1, DOCK9, TYMS, GNAI3

Column: 41598_2020_77777_MOESM1_ESM.xlsx-Supplementary_Table_3-Unnamed_888
Caption: The 20**1**  Supplementary tables
Genes (38): CDCA2, H2AX, MDK, CYCS, CHI3L1, NCOA7, HDAC1, FGF13, EPB41, SPRY4, FSTL1, SMOC1, WDR37, LCAT, DOCK9, PCLAF, UROS, WASF2, VASP, RAD54L, GNAI3, GOT1, NLGN2, NUMA1, MOV10, CLP1, NCSTN, TSPO, IDI1, TGFB1, B4GALT2, ITPK1, L1CAM, SGMS1, DLG4, DBT, ARHGDIG, ID4

Column: 41598_2020_77777_MOESM1_ESM.xlsx-Supplementary_Table_3-Unnamed_889
Caption: The 20**1**  Supplementary tables
Genes (28): DBT, BUB3, SGMS1, UBE2I, NCOA7, ABI1, NLGN2, RAD54L, POLQ, HS3ST1, RBL1, GOT1, CHI3L1, LCAT, ELOA, GNAI3, PES1, PCLAF, HDAC5, KCNIP2, CAPZB, PLAT, F2RL1, CCR1, DLG4, EZH1, AURKB, DOP1A

Column: 41598_2020_77777_MOESM1_ESM.xlsx-Supplementary_Table_3-Unnamed_890
Caption: The 20**1**  Supplementary tables
Genes (33): STAM, PES1, DST, NUMA1, ABCD3, BUB3, CCR1, AAAS, CDC6, DLG5, RICTOR, POLR1D, SF3A3, WASF2, TUBGCP2, RIPK2, HS3ST1, SERTAD3, H2AX, CYBB, HR, MDH1, DLG4, TLE3, SMC4, CDCA2, DTL, DTNB, PCLAF, POLQ, MADD, ELOA, PLK1

Column: 41598_2020_77777_MOESM1_ESM.xlsx-Supplementary_Table_3-Unnamed_891
Caption: The 20**1**  Supplementary tables
Genes (48): GOT1, WDR37, ABCD3, PTPN6, ATP6V0A1, POLR1D, TUBGCP2, ATP6V1E1, CAPZB, GPR132, TP53, DOCK9, B4GALT2, DBT, FGF13, TGFB1, DST, RER1, SMOC1, UBE2I, GNAI3, IDI1, NCSTN, DLG4, F2RL1, VASP, HS3ST1, CYCS, TSPO, PTTG1, MAPK8IP2, DOP1A, HDAC1, SMC4, PSMB2, DLG5, TMEM97, RAD54L, SLC25A28, KIF5C, TYMS, BUB3, GABBR1, CYBB, TLE3, HYCC2, LCAT, MTF2

Column: 41598_2020_77777_MOESM1_ESM.xlsx-Supplementary_Table_3-Unnamed_892
Caption: The 20**1**  Supplementary tables
Genes (48): DTNB, CCNB2, CDKAL1, TUBGCP2, NEGR1, AKT2, ATP6V1E1, SDC1, RAD54L, CDCA2, MTF2, XRCC2, GUCY1A1, MOV10, WASF2, GNAI3, FSTL1, CCNE1, BCL2L2, SRXN1, WDR37, KIF3C, EPB41, KCNIP2, CYCS, IDI1, ELOA, HDAC1, PPP1R8, HK2, GOT1, ITPK1, NDUFB8, MRTO4, TYRO3, FGF13, DLG5, BMP2, NOTCH2, TSPO, PEF1, CHI3L1, PCLAF, AAAS, HR, B4GALT2, BUB3, DOCK9

Column: 41598_2020_77777_MOESM1_ESM.xlsx-Supplementary_Table_3-Unnamed_893
Caption: The 20**1**  Supplementary tables
Genes (28): NLGN2, TYMS, EPB41, DOCK9, CAPZB, WASF2, DLG4, FSTL1, VASP, CDCA2, BCL2L2, ABI1, DST, RAD54L, NUMA1, TMEM97, UROS, SMC4, SRXN1, GABBR1, TP53, NDUFB8, SF3A3, MRTO4, AAAS, ATP6V1E1, PTPN6, STAM

Column: 41598_2020_77777_MOESM1_ESM.xlsx-Supplementary_Table_3-Unnamed_894
Caption: The 20**1**  Supplementary tables
Genes (38): CCR1, SLC25A28, TRIB1, BUB3, ATRX, DLG5, DST, GNAI3, PCNA, CYCS, RIPK2, CDKAL1, HS3ST1, NCOA7, CHEK1, SRXN1, BCL2L2, DBT, MDK, ABI1, MDH1, SCP2, L1CAM, HDAC5, VASP, XRCC2, FSTL1, YWHAB, MOV10, KCNIP2, SF3A3, AKR1A1, DNAJC12, HR, WASF2, ITPK1, HEY1, RICTOR

Column: 41598_2020_77777_MOESM1_ESM.xlsx-Supplementary_Table_3-Unnamed_895
Caption: The 20**1**  Supplementary tables
Genes (48): NCSTN, BCL10, TSPO, SERTAD3, CHEK1, B4GALT2, MDH1, NOTCH2, GNAI3, POLR1D, HKDC1, RIPK2, CDCA2, GABBR1, RER1, MDK, NEK2, SMOC1, AURKA, KIF1B, DBT, SGMS1, ATP6V0A1, PTPN6, CYCS, NUMA1, PLK1, MTF2, PLAT, HDAC5, TMEM97, HK2, CHI3L1, ID4, RAD54L, KCNIP2, PEF1, ABCD3, BUB3, XRCC2, DOP1A, TOP2A, CYBB, F2RL1, RABEP1, NLGN2, ABI1, ATP6V1E1

Column: 41598_2020_77777_MOESM1_ESM.xlsx-Supplementary_Table_3-Unnamed_896
Caption: The 20**1**  Supplementary tables
Genes (33): CDC25C, UROS, ATRX, NDUFB8, ABCD3, GCNT2, MRTO4, NUMA1, PLAT, SERTAD3, HKDC1, TMEM97, DTL, RAD54L, RICTOR, TP53, MAPK8IP2, HEY1, GOT1, PSMB2, SMC4, DST, POSTN, ATP6V1E1, TUBGCP2, RER1, PPP1R8, MAPK9, FSTL1, KIF5C, SF3A3, SHC3, CYBB

Column: 41598_2020_77777_MOESM1_ESM.xlsx-Supplementary_Table_3-Unnamed_897
Caption: The 20**1**  Supplementary tables
Genes (33): NLGN2, HKDC1, ATP6V0A1, SF3A3, IDI1, PCLAF, GNAI3, ID4, SGMS1, FGF13, CYBB, TUBGCP2, TGFB1, DLG4, SERTAD3, NEGR1, MRTO4, SPRY4, RBL1, TMEM97, RIT1, CLP1, AAAS, STAM, FSTL1, ITPK1, NCOA7, SHC3, NDUFB8, PES1, BUB3, PPP1R8, MDK

Column: 41598_2020_77777_MOESM1_ESM.xlsx-Supplementary_Table_3-Unnamed_898
Caption: The 20**1**  Supplementary tables
Genes (43): DLG4, MOV10, NEGR1, DOCK9, CDC6, KCNIP2, B4GALT2, WDR37, SHC3, FGF13, TUBGCP2, XRCC2, MDK, PTPN6, RRM2, ABCD3, ID4, ATP6V0A1, DST, CYCS, CCNB2, RABEP1, MTF2, RBL1, GOT1, TMEM97, EPB41, SMC4, TAF12, RAD54L, CAPZB, BCL2L2, SPRY4, DTL, FSTL1, TP53, ASPM, SRXN1, LCAT, MAPK8IP2, YWHAB, GABBR1, TYMS

Column: 41598_2020_77777_MOESM1_ESM.xlsx-Supplementary_Table_3-Unnamed_899
Caption: The 20**1**  Supplementary tables
Genes (33): HKDC1, SLC25A28, AKR1A1, POLQ, YWHAB, FSTL1, CDCA2, TGFB1, WASF2, CYBB, CYCS, DST, SHC3, SF3A3, KCNIP2, SNAP91, PLAT, POSTN, GABBR1, CLP1, MDK, VASP, HR, H2AX, NCOA7, GOT1, ID4, UROS, MAPK9, B4GALT2, IGFBP2, DTL, PES1

Column: 41598_2020_77777_MOESM1_ESM.xlsx-Supplementary_Table_3-Unnamed_900
Caption: The 20**1**  Supplementary tables
Genes (33): NLGN2, NEGR1, PPP1R8, KIF5C, ABCB9, RBL1, GABBR1, TMEM97, GUCY1A1, ATRX, DLG4, TGFB1, ELOA, NDUFB8, B4GALT2, POLR1D, EZH1, WDR37, TYMS, RAD54L, BUB3, SERTAD3, E2F7, SGMS1, AAAS, PCLAF, IDI1, STAM, HDAC1, COL3A1, DLG5, UROS, FSTL1

Column: 41598_2020_77777_MOESM1_ESM.xlsx-Supplementary_Table_3-Unnamed_901
Caption: The 20**1**  Supplementary tables
Genes (38): CCR1, BCL2L2, CDCA2, STAM, GNAI3, ITPK1, AKT2, SRXN1, AAAS, RAD54L, HR, EPB41, ATP6V1H, GCNT2, ABI1, PLAT, F2RL1, TMEM97, KIF5C, PSENEN, EVI5, ATP6V1E1, IGFBP2, NUMA1, IDI1, CYCS, GOT1, MOV10, BMP2, TYMS, TLE3, FOXM1, NEGR1, KCNIP2, NFYC, KIF3C, PES1, TGFB1

Column: 41598_2020_77777_MOESM1_ESM.xlsx-Supplementary_Table_3-Unnamed_902
Caption: The 20**1**  Supplementary tables
Genes (38): UBE2I, ABCD3, PCLAF, DLG4, YWHAB, SF3A3, L1CAM, TUBGCP2, WDR37, ATP6V0A1, SGMS1, TLE3, GOT1, EPB41, TP53, ABI1, SMOC1, B4GALT2, MDK, MOV10, PSENEN, CAPZB, RICTOR, WASF2, FSTL1, SMC4, HEY1, NUMA1, RIT1, TLX1, NOTCH2, RABEP1, FGF13, MRTO4, KCNIP2, BCL10, TYMS, TYRO3

Column: 41598_2020_77777_MOESM1_ESM.xlsx-Supplementary_Table_3-Unnamed_903
Caption: The 20**1**  Supplementary tables
Genes (38): YWHAB, DOCK9, KCNIP2, DLG5, L1CAM, DBT, ELOA, DLG4, POLQ, PCNA, UROS, WDR37, STAM, SRXN1, SGMS1, TMEM97, RABEP1, HMMR, GABBR1, AAAS, RAD54L, FSTL1, FGF13, ATP6V0A1, HEY1, CDKAL1, CAPZB, HS3ST1, SF3A3, KIF18A, PPP1R8, ABCB9, PLAT, GOT1, HKDC1, NEGR1, HR, GNAI3

Column: 41598_2020_77777_MOESM1_ESM.xlsx-Supplementary_Table_3-Unnamed_904
Caption: The 20**1**  Supplementary tables
Genes (53): NOTCH2, RAD54L, GNAI3, B4GALT2, BCL2L2, ATP6V0A1, GPR132, CHI3L1, CDKAL1, PTPN6, AURKA, MOV10, LCAT, NEK2, AKT2, SMC4, TYRO3, KIF18A, IDI1, GABBR1, CAPZB, RICTOR, MAPK9, HDAC1, PCLAF, ABI1, SGMS1, PCNA, RIPK2, POLQ, RBL1, TP53, MRTO4, ETHE1, DBT, DLG5, ITPK1, EPB41, STAM, PES1, POSTN, ABCB9, EVI5, NEGR1, BMP2, GOT1, YWHAB, PPP1R8, F2RL1, CCNB2, DOCK9, CLP1, IGFBP2

Column: 41598_2020_77777_MOESM1_ESM.xlsx-Supplementary_Table_3-Unnamed_905
Caption: The 20**1**  Supplementary tables
Genes (38): EVI5, MDK, PPP1R8, SERTAD3, SLC25A28, SDC1, DST, ATRX, PTPN6, ATP6V1H, FSTL1, CHI3L1, F2RL1, PES1, B4GALT2, GOT1, SMC4, L1CAM, ETHE1, SF3A3, HDAC1, MRTO4, PLAT, PCLAF, IGFBP2, MTF2, ITPK1, RAD54L, FGF13, E2F7, DBT, NCOA7, SRXN1, SCP2, TLE3, KCNIP2, PCNA, SGMS1

Column: 41598_2020_77777_MOESM1_ESM.xlsx-Supplementary_Table_3-Unnamed_906
Caption: The 20**1**  Supplementary tables
Genes (28): DST, ARHGDIG, TAF12, RAD54L, CYBB, L1CAM, DLG5, AURKA, SGMS1, SF3A3, DLG4, SRXN1, ITPK1, DOCK9, RICTOR, NCOA7, B4GALT2, AAAS, KIF1B, SPRY4, KIF3C, TOP2A, VASP, PLK1, CDCA2, ABCD3, TYRO3, HR

Column: 41598_2020_77777_MOESM1_ESM.xlsx-Supplementary_Table_3-Unnamed_907
Caption: The 20**1**  Supplementary tables
Genes (33): FGF13, AURKA, SGMS1, DLG4, GABBR1, CENPA, NLGN2, RER1, ELOA, ATP6V1H, EVI5, HR, NDUFB8, SHC3, ATRX, SF3A3, TLX1, NCSTN, TLE3, ETHE1, CYCS, ITPK1, DOP1A, DBT, PES1, TP53, SLC25A28, PTPN6, POLR1D, VASP, CYBB, ID4, IGFBP2

Column: 41598_2020_77777_MOESM1_ESM.xlsx-Supplementary_Table_3-Unnamed_908
Caption: The 20**1**  Supplementary tables
Genes (48): GOT1, IDI1, PCNA, MRTO4, RIPK2, ARHGDIG, MDK, PES1, DLG5, SHC3, ITPK1, POLR1D, E2F7, ABI1, PPP1R8, TP53, ID4, MOV10, RABEP1, PLAT, TSPO, PEF1, CYCS, FGF13, TYRO3, TMEM97, SPRY4, F2RL1, CDKAL1, NFYC, CDCA2, HDAC1, SF3A3, TUBB, NEGR1, TYMS, RAD54L, DBT, HS3ST1, CDC6, RIT1, LCAT, SGMS1, EPB41, HK2, KCNIP2, NLGN2, POSTN

Column: 41598_2020_77777_MOESM1_ESM.xlsx-Supplementary_Table_3-Unnamed_909
Caption: The 20**1**  Supplementary tables
Genes (28): TGFB1, PPP1R8, CDKAL1, ABCD3, TMEM97, RAD54L, TP53, CYCS, AAAS, L1CAM, VASP, NCOA7, SMOC1, RICTOR, DOCK9, NLGN2, SHC3, MRTO4, GOT1, PCLAF, TYRO3, DBT, NUMA1, DTNB, FGF13, SLC25A28, ABI1, B4GALT2

Column: 41598_2020_77777_MOESM1_ESM.xlsx-Supplementary_Table_3-Unnamed_910
Caption: The 20**1**  Supplementary tables
Genes (33): HMMR, H2AX, CDKAL1, EVI5, NCSTN, PES1, VASP, ATRX, MOV10, TLE3, MRTO4, ABCD3, HDAC1, ITPK1, STEAP3, TYMS, GABBR1, SLC25A28, DLG5, NFYC, B4GALT2, ABI1, NEK2, SMOC1, PCLAF, IGFBP2, ATP6V1E1, NCOA7, POLQ, SERTAD3, DBT, CYCS, HK2

Column: 41598_2020_77777_MOESM1_ESM.xlsx-Supplementary_Table_3-Unnamed_911
Caption: The 20**1**  Supplementary tables
Genes (43): UROS, MDK, GCNT2, RBL1, ABI1, TGFB1, NDUFB8, DOCK9, FGF13, CDCA2, COL3A1, PPP1R8, SF3A3, MAPK8IP2, FOXM1, ID4, IGFBP2, KCNIP2, GABBR1, CDKAL1, SMOC1, TMEM97, CCR1, HKDC1, NUMA1, AAAS, TYRO3, CYCS, PSMB2, ATP6V1E1, B4GALT2, F2RL1, CHI3L1, MOV10, NEGR1, SERBP1, MDH1, RRM2, EZH1, CENPA, HDAC1, LCAT, ABCD3

Column: 41598_2020_77777_MOESM1_ESM.xlsx-Supplementary_Table_3-Unnamed_912
Caption: The 20**1**  Supplementary tables
Genes (48): BCL10, KIF5C, ATP6V0A1, ITPK1, L1CAM, GNAI3, TYMS, CDCA2, SF3A3, DST, ARHGDIG, SERTAD3, HK2, BUB3, LCAT, ABI1, AURKA, SGMS1, KCNIP2, CHI3L1, POSTN, MTF2, STAM, RER1, DLG5, ABCB9, KIF3C, ID4, PLAT, PSMB2, MOV10, PLK1, B4GALT2, TGFB1, ATRX, POLR1D, CYCS, SCP2, SLC25A28, GOT1, SHC3, PES1, BCL2L2, CDC6, ETHE1, UROS, MRTO4, RAD54L

Column: 41598_2020_77777_MOESM1_ESM.xlsx-Supplementary_Table_3-Unnamed_913
Caption: The 20**1**  Supplementary tables
Genes (33): MAPK9, DBT, PCNA, CDCA2, UBE2I, FGF13, TP53, ATRX, TOP2A, PPP1R8, ATP6V1H, CCNB2, AKR1A1, GOT1, NLGN2, MAPK8IP2, SF3A3, HKDC1, MRTO4, RICTOR, UROS, DTL, TGFB1, PCLAF, BCL2L2, PSMB2, NOTCH2, GNAI3, DOCK9, TYMS, NUMA1, TUBGCP2, SMOC1

Column: 41598_2020_77777_MOESM1_ESM.xlsx-Supplementary_Table_3-Unnamed_914
Caption: The 20**1**  Supplementary tables
Genes (28): NCOA7, B4GALT2, KCNIP2, ATRX, CYCS, ID4, GABBR1, ASPM, SRXN1, CCR1, NEGR1, HS3ST1, SF3A3, HDAC5, FSTL1, DLG4, PLAT, TP53, ELOA, CDKAL1, VASP, BUB3, GCNT2, DLG5, HR, GNAI3, NLGN2, CYBB

Column: 41598_2020_77777_MOESM1_ESM.xlsx-Supplementary_Table_3-Unnamed_915
Caption: The 20**1**  Supplementary tables
Genes (38): SRXN1, BUB3, MDH1, XRCC2, NDUFB8, DLG4, POLQ, NUMA1, EPB41, SF3A3, MRTO4, CCR1, WASF2, NFYC, RAD54L, IDI1, ITPK1, AAAS, GABBR1, RICTOR, ABCD3, STAM, NCOA7, CDCA2, SMC4, ATP6V1E1, UROS, HR, CYCS, HKDC1, TOP2A, KIF3C, SPRY4, PSENEN, HMMR, TYRO3, ID4, TMEM97

Column: 41598_2020_77777_MOESM1_ESM.xlsx-Supplementary_Table_3-Unnamed_916
Caption: The 20**1**  Supplementary tables
Genes (38): MRTO4, PEF1, VASP, TMEM97, POLQ, DBT, HKDC1, NUMA1, L1CAM, SF3A3, RIT1, NLGN2, DLG4, TYRO3, IDI1, RICTOR, ITPK1, MDK, TYMS, TUBGCP2, CENPA, FGF13, RER1, E2F7, ATP6V1E1, AKR1A1, TGFB1, GOT1, TP53, KCNIP2, CDKAL1, NOTCH2, CYCS, PLAT, B4GALT2, GCNT2, CYBB, AAAS

Column: 41598_2020_77777_MOESM1_ESM.xlsx-Supplementary_Table_3-Unnamed_917
Caption: The 20**1**  Supplementary tables
Genes (28): SF3A3, E2F7, SERTAD3, TUBGCP2, POLR1D, ARHGDIG, ATP6V1H, DST, CCR1, BMP2, GOT1, FSTL1, PPP1R8, RICTOR, TYRO3, ABCD3, TP53, ATRX, VASP, PES1, CYCS, DBT, SLC25A28, CDCA2, MRTO4, TLE3, ITPK1, TMEM97

Column: 41598_2020_77777_MOESM1_ESM.xlsx-Supplementary_Table_3-Unnamed_918
Caption: The 20**1**  Supplementary tables
Genes (43): DLG4, CCNB2, AAAS, GOT1, NCOA7, ITPK1, CCR1, BCL2L2, TMEM97, CLP1, FSTL1, ARHGDIG, RIT1, XRCC2, TUBGCP2, NUMA1, PPP1R8, ID4, MOV10, BUB3, SRXN1, WDR37, NLGN2, SF3A3, HS3ST1, PSMB2, RRM2, DOCK9, MRTO4, E2F7, RAD54L, KCNIP2, ABI1, IGFBP2, GCNT2, IDI1, FGF13, CDKAL1, VASP, RIPK2, GNAI3, CYCS, SHC3

Column: 41598_2020_77777_MOESM1_ESM.xlsx-Supplementary_Table_3-Unnamed_919
Caption: The 20**1**  Supplementary tables
Genes (28): PES1, MDH1, B4GALT2, PTTG1, ABCD3, ELOA, PCNA, FGF13, TLE3, ARHGDIG, DBT, UBE2I, MRTO4, NUMA1, RICTOR, ITPK1, GOT1, FSTL1, CCNB2, KCNIP2, VASP, CYCS, CYBB, ATP6V0A1, SF3A3, ATRX, EVI5, HR

Column: 41598_2020_77777_MOESM1_ESM.xlsx-Supplementary_Table_3-Unnamed_920
Caption: The 20**1**  Supplementary tables
Genes (33): VASP, ATP6V1H, ATRX, B4GALT2, KCNIP2, PES1, F2RL1, STAM, ELOA, NFYC, AAAS, HDAC1, SLC25A28, GCNT2, TYMS, NDUFB8, TUBGCP2, SMOC1, HK2, CCNB2, PTPN6, XRCC2, FGF13, PCLAF, NLGN2, NCSTN, MTF2, MDK, RER1, PLK1, CDKAL1, ATP6V1E1, YWHAB

Column: 41598_2020_77777_MOESM1_ESM.xlsx-Supplementary_Table_3-Unnamed_921
Caption: The 20**1**  Supplementary tables
Genes (48): SHC3, KIF1B, CHI3L1, F2RL1, E2F7, ELOA, HK2, TUBGCP2, RBL1, ITPK1, MAPK9, BMP2, NDUFB8, RBP1, ATRX, MAPK8IP2, POLR1D, KCNIP2, GCNT2, DLG5, POSTN, CYBB, PCLAF, CCR1, HKDC1, PCNA, MRTO4, MOV10, STEAP3, SPRY4, RIPK2, PPP1R8, RER1, STAM, SGMS1, NCOA7, SF3A3, TP53, IDI1, SLC25A28, CHEK1, AAAS, SDC1, DBT, HR, GABBR1, HEY1, SERTAD3

Column: 41598_2020_77777_MOESM1_ESM.xlsx-Supplementary_Table_3-Unnamed_922
Caption: The 20**1**  Supplementary tables
Genes (43): DLG5, CCR1, HKDC1, MOV10, NDUFB8, ETHE1, SHC3, HR, TP53, ABCD3, TYMS, RIPK2, GABBR1, NCOA7, RAD54L, PSMB2, KCNIP2, DOCK9, SRXN1, PCNA, TMEM97, MDK, SERTAD3, ELOA, BCL10, AAAS, BCL2L2, SLC25A28, PLAT, NEGR1, LCAT, NLGN2, XRCC2, CDCA2, B4GALT2, EZH1, MRTO4, L1CAM, FSTL1, POSTN, ATP6V1H, PCLAF, PPP1R8

Column: 41598_2020_77777_MOESM1_ESM.xlsx-Supplementary_Table_3-Unnamed_923
Caption: The 20**1**  Supplementary tables
Genes (33): CYBB, DOCK9, CDCA2, BMP2, ATP6V1H, SLC25A28, MRTO4, TP53, PPP1R8, SMC4, GABBR1, BCL10, FSTL1, ASPM, HK2, EPB41, DTL, NDUFB8, L1CAM, ITPK1, B4GALT2, PCNA, MAPK9, ID4, DLG5, ABI1, BCL2L2, VASP, WDR37, IDI1, SERTAD3, TMEM97, TYMS

Column: 41598_2020_77777_MOESM1_ESM.xlsx-Supplementary_Table_3-Unnamed_924
Caption: The 20**1**  Supplementary tables
Genes (63): UBE2I, PTTG1, NDUFB8, ARHGDIG, CYBB, IGFBP2, KIF1B, BMP2, ITPK1, SHC3, BUB3, SMOC1, RER1, UROS, PPP1R8, TYRO3, ATRX, EVI5, SPRY4, NCSTN, SERTAD3, PEF1, RIT1, RBP1, TGFB1, KIF5C, MDH1, GABBR1, CLP1, SF3A3, RRM2, PCNA, DOP1A, GNAI3, CHEK1, CDKAL1, KIF3C, TMEM97, PTPN6, RAD54L, ATP6V1E1, HDAC5, NLGN2, XRCC2, CCNB2, HK2, WDR37, ABCB9, AAAS, L1CAM, CDCA2, ABCD3, B4GALT2, KCNIP2, VASP, CYCS, STEAP3, TUBGCP2, OAT, GCNT2, ATP6V0A1, ABI1, NEK2

Column: 41598_2020_77777_MOESM1_ESM.xlsx-Supplementary_Table_3-Unnamed_925
Caption: The 20**1**  Supplementary tables
Genes (28): ATP6V1E1, FGF13, DOCK9, GNAI3, RAD54L, TYMS, DBT, BUB3, TMEM97, FSTL1, E2F7, CCR1, YWHAB, PSMB2, SERTAD3, HMMR, SGMS1, CCNB2, GOT1, RABEP1, ELOA, HDAC5, PLAT, ASPM, KCNIP2, UBE2I, XRCC2, ATRX

Column: 41598_2020_77777_MOESM1_ESM.xlsx-Supplementary_Table_3-Unnamed_926
Caption: The 20**1**  Supplementary tables
Genes (38): NCOA7, ITPK1, WDR37, NCSTN, IGFBP2, CDKAL1, CYCS, MDK, GOT1, PLAT, KIF3C, VASP, FSTL1, AKT2, DTL, HKDC1, NLGN2, GABBR1, CAPZB, TP53, HS3ST1, FGF13, MRTO4, TMEM97, GCNT2, ABCD3, DOCK9, CDCA2, POLR1D, ELOA, KCNIP2, L1CAM, NUMA1, SERTAD3, RER1, SGMS1, NOTCH2, HR

Column: 41598_2020_77777_MOESM1_ESM.xlsx-Supplementary_Table_3-Unnamed_927
Caption: The 20**1**  Supplementary tables
Genes (43): UROS, SRXN1, HDAC5, CYBB, CDCA2, PES1, GCNT2, SCP2, NEGR1, TOP2A, MRTO4, NOTCH2, TLE3, BMP2, BCL10, NEK2, CDC6, RER1, TGFB1, GABBR1, PPP1R8, AKR1A1, ABI1, ITPK1, SF3A3, SERTAD3, CCR1, WDR37, ATRX, CLP1, BCL2L2, YWHAB, NUMA1, HKDC1, DTL, TUBB, HR, POLR1D, SPRY4, DLG4, KIF3C, TLX1, ELOA

Column: 41598_2020_77777_MOESM1_ESM.xlsx-Supplementary_Table_3-Unnamed_928
Caption: The 20**1**  Supplementary tables
Genes (43): HDAC1, RER1, CDKAL1, ATP6V1E1, VASP, SGMS1, TLX1, IDI1, PCNA, RAD54L, ATRX, ABCB9, HDAC5, RRM2, GOT1, TMEM97, CCR1, CAPZB, LCAT, EPB41, PSENEN, SRXN1, ARHGDIG, CHEK1, KIF5C, HMMR, KCNIP2, CYCS, ITPK1, HKDC1, PTPN6, DOCK9, AAAS, SHC3, WASF2, HR, NDUFB8, NEGR1, NFYC, PLAT, UBE2I, POLQ, PES1

Column: 41598_2020_77777_MOESM1_ESM.xlsx-Supplementary_Table_3-Unnamed_929
Caption: The 20**1**  Supplementary tables
Genes (28): GNAI3, MDH1, FSTL1, SRXN1, RAD54L, HEY1, PCNA, UROS, ATRX, HR, CAPZB, ETHE1, TLE3, NUMA1, HS3ST1, GCNT2, SPRY4, ARHGDIG, CYBB, ABCD3, HDAC1, CCNB2, PPP1R8, RER1, MRTO4, HKDC1, ITPK1, AAAS

Column: 41598_2020_77777_MOESM1_ESM.xlsx-Supplementary_Table_3-Unnamed_930
Caption: The 20**1**  Supplementary tables
Genes (33): PTTG1, KCNIP2, SERTAD3, IGFBP2, HMMR, CYCS, PSMB2, SMOC1, NCOA7, DBT, BCL10, ELOA, ID4, PES1, PPP1R8, CDKAL1, FGF13, NUMA1, IDI1, RICTOR, CAPZB, CCR1, PCNA, FSTL1, UBE2I, BUB3, PLAT, BCL2L2, TYRO3, ATP6V1E1, ABCD3, HR, GABBR1

Column: 41598_2020_77777_MOESM1_ESM.xlsx-Supplementary_Table_3-Unnamed_931
Caption: The 20**1**  Supplementary tables
Genes (33): SGMS1, ATRX, SERTAD3, NLGN2, NUMA1, H2AX, DOCK9, LCAT, NDUFB8, B4GALT2, PSMB2, HR, BCL10, EPB41, RER1, HKDC1, TGFB1, BUB3, AAAS, GUCY1A1, SLC25A28, L1CAM, BCL2L2, SMC4, TYMS, CLP1, ATP6V1E1, HDAC1, TUBB, SRXN1, NOTCH2, DLG4, RIT1

Column: 41598_2020_77777_MOESM1_ESM.xlsx-Supplementary_Table_3-Unnamed_932
Caption: The 20**1**  Supplementary tables
Genes (48): NUMA1, FSTL1, CCNB2, MDK, PLAT, PPP1R8, XRCC2, RIPK2, VASP, CYCS, POLQ, HKDC1, CHI3L1, DOCK9, TLX1, NEGR1, ATRX, UROS, TSPO, CLP1, DLG4, EPB41, POLR1D, PSMB2, YWHAB, RIT1, GOT1, HDAC5, EVI5, GCNT2, HS3ST1, BUB3, STAM, ATP6V0A1, CDKAL1, TMEM97, TP53, DTL, ITPK1, CYBB, AKT2, ARHGDIG, PTPN6, IGFBP2, ATP6V1E1, FGF13, CDCA2, MRTO4
